Paper: PMC11368688 (part 22 of 34)
Source: Rummagene, which extracts columns of genes from supplementary tables. Genes are given as human symbols even where the study used another organism, and not in the table's order.

Column: mmc3.xlsx-RPE_cellular_component-Unnamed_1138
Genes (10): CAMK2D CLIC4 DDX42 EIF3B HCFC1 NDUFB1 NRP2 PCYOX1 SUN1 VPS4A

Column: mmc3.xlsx-RPE_cellular_component-Unnamed_1139
Genes (10): BANF1 DCLK1 EPHB2 LSM4 MAGT1 MTA1 MYH10 P4HA2 RPL7 TARS1

Column: mmc3.xlsx-RPE_cellular_component-Unnamed_1140
Genes (10): COL4A2 CSNK1G2 HSPG2 ILF2 KDSR LAMB2 RAP1GDS1 SART1 SHMT2 SUPT5H

Column: mmc3.xlsx-RPE_cellular_component-Unnamed_1141
Genes (10): ALG12 AP1M1 EIF3B ELAVL1 EMG1 FBP2 KRT19 PI4KA PPL PSMC5

Column: mmc3.xlsx-RPE_cellular_component-Unnamed_1142
Genes (10): CD47 HSP90AA1 IDH1 KRAS MAOA NUP62 NUP93 PADI2 TAPT1 TOP1

Column: mmc3.xlsx-RPE_cellular_component-Unnamed_1143
Genes (10): CCAR2 ERG28 GYG1 MFAP2 MTOR SAR1B SF3B1 SLC26A11 SUGP2 TKT

Column: mmc3.xlsx-RPE_cellular_component-Unnamed_1144
Genes (10): ADSS2 ATP2B1 CBX3 CROCC DDX23 MAGT1 NUCB1 PTPN11 RAB33A SNRNP70

Column: mmc3.xlsx-RPE_cellular_component-Unnamed_1145
Genes (10): CLIC1 DHX15 DSC1 KRT2 LTBP1 MT-ND1 POLR2E SLC4A4 TGFB2 TUBB4B

Column: mmc3.xlsx-RPE_cellular_component-Unnamed_1146
Genes (10): ACAT2 CSRP2 DDAH2 FIP1L1 NAT10 PPP1R9B PRDX6 SEMA4B SMC3 SMPD4

Column: mmc3.xlsx-RPE_cellular_component-Unnamed_1147
Genes (9): COL4A1 CYB5R1 DCTN1 LAMB2 NUP43 PPT1 PRPH RBBP9 RPL4

Column: mmc3.xlsx-RPE_cellular_component-Unnamed_1148
Genes (10): CSRP1 HLA-C KIF21A MAN2B1 RBM14 RDH5 SARNP SCRN1 SNRPD2 ZMYM2

Column: mmc3.xlsx-RPE_cellular_component-Unnamed_1149
Genes (10): AP1M1 CTBP2 DYNC1LI2 HNRNPK KRT77 MT-ND4 PCMT1 POLR2A PSMF1 SMARCA4

Column: mmc3.xlsx-RPE_cellular_component-Unnamed_1150
Genes (10): CSPG4 CYP27A1 FERMT2 GNL3 IDH1 ILF2 IQSEC1 MTDH NIBAN1 TM9SF2

Column: mmc3.xlsx-RPE_cellular_component-Unnamed_1151
Genes (9): ACAD9 C4A CAB39 CTR9 EPB41L3 PSAT1 SRRT UBA1 UTRN

Column: mmc3.xlsx-RPE_cellular_component-Unnamed_1152
Genes (10): ANXA11 COX5B CTNNBL1 EPB41L2 GNL1 MCCC2 PTGES3 TKT USP39 VTA1

Column: mmc3.xlsx-RPE_cellular_component-Unnamed_1153
Genes (10): ANXA1 CACYBP DPYSL3 GFUS HNRNPD KRT19 MRPS9 NR2C2 TMX1 TUBB

Column: mmc3.xlsx-RPE_cellular_component-Unnamed_1154
Genes (10): ATP1B1 CAMK2D CLSTN1 CTNNB1 GDI1 HLA-B HNRNPDL PARP1 PRKDC TMOD1

Column: mmc3.xlsx-RPE_cellular_component-Unnamed_1155
Genes (10): ARID1B CDC73 DAB2IP EPPK1 FTL KHDRBS1 NAPRT PPT1 RPL7 UFC1

Column: mmc3.xlsx-RPE_cellular_component-Unnamed_1156
Genes (10): ACOT7 ACTA2 CPSF1 F11R FAM8A1 GANAB MAN2B1 PDS5B PTMA TPR

Column: mmc3.xlsx-RPE_cellular_component-Unnamed_1157
Genes (10): GYG1 IGSF8 NDRG1 SLC3A2 SULF1 TPM4 TSFM TSPAN14 UTRN WASHC4

Column: mmc3.xlsx-RPE_cellular_component-Unnamed_1158
Genes (9): C4A DHX9 EPB41 GPI OSTF1 PAK2 RSU1 SDCBP TAGLN2

Column: mmc3.xlsx-RPE_cellular_component-Unnamed_1159
Genes (9): AHNAK ASH2L CACYBP COG6 DCD NAXE SLC35F6 SQOR TOLLIP

Column: mmc3.xlsx-RPE_cellular_component-Unnamed_1160
Genes (9): ANXA11 ATP1B1 CKAP4 CLU NHERF2 PFKM PMVK PTPN11 THBS1

Column: mmc3.xlsx-RPE_cellular_component-Unnamed_1161
Genes (9): DCTN2 DDR2 FLRT3 NDUFAF1 PRPF3 RPL21 S100A6 SGCE TUBB4B

Column: mmc3.xlsx-RPE_cellular_component-Unnamed_1162
Genes (9): ADAM10 ANXA2 APRT EXOSC4 HLA-B HNRNPA1 NDUFS2 PLXNB2 S100A7

Column: mmc3.xlsx-RPE_cellular_component-Unnamed_1163
Genes (9): ATP6AP2 CSTF3 GPX4 NAPRT PALM PFDN2 PREB S100A9 STMN1

Column: mmc3.xlsx-RPE_cellular_component-Unnamed_1164
Genes (9): CRKL DHRS13 F11R GBE1 LRPPRC NUP98 RANBP1 S100A10 SUMF2

Column: mmc3.xlsx-RPE_cellular_component-Unnamed_1165
Genes (9): AK5 ARL3 HDGF HNRNPA0 PCNA PDCD6IP PRDX6 RPL6 SNX27

Column: mmc3.xlsx-RPE_cellular_component-Unnamed_1166
Genes (9): ADAR AGRN DVL3 HTRA1 LMNB1 PIP4K2C SNRPD2 STXBP2 TMED4

Column: mmc3.xlsx-RPE_cellular_component-Unnamed_1167
Genes (9): GATAD2B NDRG1 NUP133 PRNP PYCR2 SERPINA1 SV2A UBE2N WARS1

Column: mmc3.xlsx-RPE_cellular_component-Unnamed_1168
Genes (9): AGK BAIAP2 DSP HHATL MAN2A1 PHGDH PPM1G S100A10 SLC2A1

Column: mmc3.xlsx-RPE_cellular_component-Unnamed_1169
Genes (9): BUB3 DBNL DHCR7 FERMT2 GPI GSTO1 KRT6A USP9X VPS13C

Column: mmc3.xlsx-RPE_cellular_component-Unnamed_1170
Genes (9): BIN1 IPO5 MCCC2 PLEKHA7 RHOBTB3 RPL37A SEC63 SLK TMED7

Column: mmc3.xlsx-RPE_cellular_component-Unnamed_1171
Genes (9): ATP6AP1 DSG2 EPN1 MTAP MYEF2 PARK7 PPA2 RPRD2 SLC17A5

Column: mmc3.xlsx-RPE_cellular_component-Unnamed_1172
Genes (9): DNASE1L1 GDI2 NUDT5 PDLIM7 PNPLA6 PRELP SNRNP200 TIAL1 USP14

Column: mmc3.xlsx-RPE_cellular_component-Unnamed_1173
Genes (9): ABHD14B CYC1 EMILIN1 FLNA NHERF2 PLS3 PSPC1 SLC7A5 UFL1

Column: mmc3.xlsx-RPE_cellular_component-Unnamed_1174
Genes (9): ACTR1A ADD3 CPNE1 CTNNB1 ERLIN1 FLNB PALS1 PEX11B PTPRA

Column: mmc3.xlsx-RPE_cellular_component-Unnamed_1175
Genes (9): AARS1 ALYREF BCAS2 FDPS H1-0 PDCD6IP SERPINB9 SLC30A7 TCP1

Column: mmc3.xlsx-RPE_cellular_component-Unnamed_1176
Genes (9): ARID1B DKC1 DUT FKBP7 FUBP3 HNRNPH1 MACROH2A1 TMED5 VAC14

Column: mmc3.xlsx-RPE_cellular_component-Unnamed_1177
Genes (9): ATP5PB GBP1 GOLGA4 PDGFRB PFKP PTMA STXBP2 TUBB6 WDR1

Column: mmc3.xlsx-RPE_cellular_component-Unnamed_1178
Genes (9): ATP6AP1 CAVIN1 EPB41 GOT1 HACD3 INPP5K PTPRD RPL30 SF3B2

Column: mmc3.xlsx-RPE_cellular_component-Unnamed_1179
Genes (9): CPSF7 DCTD FAF2 IL33 LMBRD1 RBM15 SERPINA1 SHMT1 UBE2V2

Column: mmc3.xlsx-RPE_cellular_component-Unnamed_1180
Genes (9): ANK2 ATP8A1 CYRIB FLNA GOLGA2 PSMA7 SLC35F6 SUPT6H TRAM1

Column: mmc3.xlsx-RPE_cellular_component-Unnamed_1181
Genes (9): ACTR1A ANXA2 CPPED1 GFPT1 PGAM1 PLCD1 PRMT5 SLC2A1 TMED2

Column: mmc3.xlsx-RPE_cellular_component-Unnamed_1182
Genes (9): BASP1 CAPN1 COL11A1 COTL1 FXR1 GPX4 PGM1 TRA2B YWHAQ

Column: mmc3.xlsx-RPE_cellular_component-Unnamed_1183
Genes (9): AP1B1 BAG2 ETFB GNAS RFC1 SLC12A2 SPTBN2 UGDH VAPB

Column: mmc3.xlsx-RPE_cellular_component-Unnamed_1184
Genes (9): CFL1 CRKL DBNL HSP90AB1 NUDC PGM2 PSMA7 RAD23B SLC27A6

Column: mmc3.xlsx-RPE_cellular_component-Unnamed_1185
Genes (9): ANP32A CRYAB DPP7 GNAO1 GNAS PARP4 RCN2 TES THRAP3

Column: mmc3.xlsx-RPE_cellular_component-Unnamed_1186
Genes (9): AGPAT2 HNRNPA2B1 PKM RAB2A RNH1 SMARCA1 SOD3 SRPRB TPM1

Column: mmc3.xlsx-RPE_cellular_component-Unnamed_1187
Genes (9): CDC5L EPS15 FN1 FSCN1 MAP2K2 NSFL1C SERPINH1 STIP1 TUBB3

Column: mmc3.xlsx-RPE_cellular_component-Unnamed_1188
Genes (9): AGK CD9 CMPK1 CSE1L EDC4 HSP90AB1 NPEPPS PAFAH1B2 PARK7

Column: mmc3.xlsx-RPE_cellular_component-Unnamed_1189
Genes (9): AP2A1 ARFGEF2 ARID1A COL18A1 DPM1 EPS8L2 MAPK3 POR PSME1

Column: mmc3.xlsx-RPE_cellular_component-Unnamed_1190
Genes (9): ABCA7 ENO2 KRT18 NAE1 PLEKHA7 PMPCA SURF4 TALDO1 ZMYND8

Column: mmc3.xlsx-RPE_cellular_component-Unnamed_1191
Genes (8): CNN2 EPS15 GHITM IMPDH2 LRPAP1 MDH1 PDLIM7 XRCC6

Column: mmc3.xlsx-RPE_cellular_component-Unnamed_1192
Genes (9): ADD3 ASS1 CAND1 COL5A1 CRMP1 NUP214 SORCS2 SYP XRCC5

Column: mmc3.xlsx-RPE_cellular_component-Unnamed_1193
Genes (9): ATP6V1H DAG1 DDX18 DDX41 GTF3C1 GTF3C5 SERPINA3 SPTAN1 TACC1

Column: mmc3.xlsx-RPE_cellular_component-Unnamed_1194
Genes (9): FDPS GLYR1 GTF3C4 MYO1C NME1-NME2 OTUB1 PLRG1 TYR YWHAB

Column: mmc3.xlsx-RPE_cellular_component-Unnamed_1195
Genes (9): AHNAK2 ANXA7 CTSV EXOSC2 HACL2 HNRNPH1 NRF1 SMC1A SNX25

Column: mmc3.xlsx-RPE_cellular_component-Unnamed_1196
Genes (9): ATP2B3 CNTN1 ERBIN GOLGA4 MAP4 POLR1C SMARCE1 TSPAN6 TSPAN8

Column: mmc3.xlsx-RPE_cellular_component-Unnamed_1197
Genes (9): AK1 CUX1 LIN7A PLXNA1 PRPF31 PRPS1 PTBP1 SPCS2 SPCS3

Column: mmc3.xlsx-RPE_cellular_component-Unnamed_1198
Genes (9): CPM CYRIB G6PD IGF2R MSN NDUFS3 PPA1 SET ZYX

Column: mmc3.xlsx-RPE_cellular_component-Unnamed_1199
Genes (9): FOLR1 GTF3C3 KRT8 MACROH2A2 MYLK PPP2R1A PTDSS1 SCRIB SPTAN1

Column: mmc3.xlsx-RPE_cellular_component-Unnamed_1200
Genes (9): CAPN1 CDH3 CHD4 CNP HNRNPC HNRNPM MYH10 STXBP1 YWHAB

Column: mmc3.xlsx-RPE_cellular_component-Unnamed_1201
Genes (9): ANKFY1 CAVIN1 CRYAB DPP3 GPC1 JUP NDUFS5 NIBAN2 WDR33

Column: mmc3.xlsx-RPE_cellular_component-Unnamed_1202
Genes (9): CSTF2 LONP1 MAT2B NID1 NIT2 PGK1 RPL26 SERPINH1 SFPQ

Column: mmc3.xlsx-RPE_cellular_component-Unnamed_1203
Genes (9): ACTN1 CNDP2 EIF3B FXR1 GLO1 PAFAH1B2 RPL27 SF3A3 YWHAE

Column: mmc3.xlsx-RPE_cellular_component-Unnamed_1204
Genes (9): CUL3 EFEMP1 GALK1 MOCS1 RAD23B SRC SRSF7 TOR1AIP1 UBE2Z

Column: mmc3.xlsx-RPE_cellular_component-Unnamed_1205
Genes (9): CRB2 CSTA HSPA2 MACROH2A2 MTOR MYH14 NXF1 PTPMT1 SYNE2

Column: mmc3.xlsx-RPE_cellular_component-Unnamed_1206
Genes (9): CNTNAP1 CYB5R2 DNAJC3 PEF1 PPP1CA PRKCD SMC3 STXBP1 ZC3HC1

Column: mmc3.xlsx-RPE_cellular_component-Unnamed_1207
Genes (9): ALDOA FKBP9 HDAC1 HNRNPAB IPO9 KPRP PSMD3 RAB14 SRRM1

Column: mmc3.xlsx-RPE_cellular_component-Unnamed_1208
Genes (9): ATP6V0A1 CHERP CRB2 DCTN1 KDM3B MVP NAGK SMPDL3B WTAP

Column: mmc3.xlsx-RPE_cellular_component-Unnamed_1209
Genes (9): CAD CALD1 DES MARCKS PCDH7 PEF1 QPRT SMCHD1 WDR5

Column: mmc3.xlsx-RPE_cellular_component-Unnamed_1210
Genes (9): AIFM2 ATP6V1G1 CUL1 EDC4 FNDC3A KIF21A NDUFA8 RAB10 YWHAZ

Column: mmc3.xlsx-RPE_cellular_component-Unnamed_1211
Genes (9): ADD1 ADNP CAND1 CLIC4 CTNNBL1 EHD1 LMNB2 RCC1 XRCC6

Column: mmc3.xlsx-RPE_cellular_component-Unnamed_1212
Genes (9): ATP6V1G1 CLTC HSPG2 KRT19 LDHB NCEH1 NUP214 PPM1A TMEM175

Column: mmc3.xlsx-RPE_cellular_component-Unnamed_1214
Genes (9): ADSS2 FBP2 HLA-A HYOU1 MYO1C NUP153 OGDHL PAWR SCARB2

Column: mmc3.xlsx-RPE_cellular_component-Unnamed_1215
Genes (9): ANXA3 ATP1A3 CUX1 FOXK1 GUK1 PADI2 PCSK6 PRPF4 RPS8

Column: mmc3.xlsx-RPE_cellular_component-Unnamed_1216
Genes (9): CROCC DLG3 GATAD2A IARS2 ITIH5 RBM10 SLC12A7 SPON2 USO1

Column: mmc3.xlsx-RPE_cellular_component-Unnamed_1217
Genes (9): ACAT2 AP1S2 CLIC1 CLIC4 COL4A2 KRT7 PAFAH1B1 SDHA SEMA3B

Column: mmc3.xlsx-RPE_cellular_component-Unnamed_1218
Genes (9): CTSV DDAH2 GRPEL1 H1-10 HMGCL LMOD1 LONP1 MPST SERPINB6

Column: mmc3.xlsx-RPE_cellular_component-Unnamed_1219
Genes (9): CERS1 ERMN H1-5 HLA-C HNRNPR MGLL PCMT1 RNF170 UBE2Z

Column: mmc3.xlsx-RPE_cellular_component-Unnamed_1220
Genes (8): ABCB6 CDC73 EPHB2 HNRNPK MATR3 NDUFB1 PLAA RRP12

Column: mmc3.xlsx-RPE_cellular_component-Unnamed_1221
Genes (8): CD151 NIBAN1 PTP4A3 RING1 RPL18 TM9SF2 TOP1 VDAC1

Column: mmc3.xlsx-RPE_cellular_component-Unnamed_1222
Genes (8): DHX9 HSPG2 MTA1 MTOR NUP37 PRKAR2A PSAT1 RNASE1

Column: mmc3.xlsx-RPE_cellular_component-Unnamed_1223
Genes (8): ANXA1 CLCN2 DDT DNM1L SHMT2 SMC3 TAP2 VTA1

Column: mmc3.xlsx-RPE_cellular_component-Unnamed_1224
Genes (8): CACYBP CLSTN1 CPT1A CST3 ILF2 NCBP1 NUMB PARVA

Column: mmc3.xlsx-RPE_cellular_component-Unnamed_1225
Genes (8): CTR9 FTL GSTP1 HSP90AA1 MRTO4 RBM15B TCIRG1 TIPRL

Column: mmc3.xlsx-RPE_cellular_component-Unnamed_1226
Genes (8): ACOT7 CCN2 CTNNBL1 DAAM2 NUP88 SDHB SF3B1 SRI

Column: mmc3.xlsx-RPE_cellular_component-Unnamed_1228
Genes (8): ABCC1 COL4A1 DHX15 PARP1 PIK3C2A RSU1 SEC22B TAGLN2

Column: mmc3.xlsx-RPE_cellular_component-Unnamed_1229
Genes (8): AHNAK HIP1 HLA-C IARS2 NAXE PAICS PRPF6 SLC16A3

Column: mmc3.xlsx-RPE_cellular_component-Unnamed_1230
Genes (8): CKAP4 DDX3X FIP1L1 HNRNPK NDUFA9 PBXIP1 RPL27 TGFB2

Column: mmc3.xlsx-RPE_cellular_component-Unnamed_1231
Genes (8): APRT CPSF6 DHX16 NENF PMVK PRKCSH RBBP9 SIRPA

Column: mmc3.xlsx-RPE_cellular_component-Unnamed_1232
Genes (8): ACAT2 ATP6AP2 COLEC12 GLRX3 NME1 PPP1R10 SLC35E1 TMPO

Column: mmc3.xlsx-RPE_cellular_component-Unnamed_1234
Genes (8): CDC73 EXOSC10 H6PD L2HGDH PCNA S100A6 SARNP TFIP11

Column: mmc3.xlsx-RPE_cellular_component-Unnamed_1235
Genes (8): AGRN DNAJC3 FTL IFI30 RTN4 S100A7 SLC27A2 TPR

Column: mmc3.xlsx-RPE_cellular_component-Unnamed_1236
Genes (8): KDSR PRNP PSMF1 RER1 S100A9 SF1 TSPAN3 UTRN

Column: mmc3.xlsx-RPE_cellular_component-Unnamed_1237
Genes (8): DHX9 DSP FLG IGF1R MDK MTDH SLC37A4 SLC3A2

Column: mmc3.xlsx-RPE_cellular_component-Unnamed_1238
Genes (8): BLVRA KRT6A LHPP MFGE8 NUDT4 STIM1 SUGT1 VTA1

Column: mmc3.xlsx-RPE_cellular_component-Unnamed_1239
Genes (8): CACYBP IQGAP1 PTGR1 RAB18 RHOBTB3 SNX27 TPM2 UBA1

Column: mmc3.xlsx-RPE_cellular_component-Unnamed_1240
Genes (8): ATP6AP2 BUB3 CYP1B1 EPB41L2 MTAP NDUFS2 NUCB1 UQCRC2

Column: mmc3.xlsx-RPE_cellular_component-Unnamed_1241
Genes (8): GDI2 HDGF HTRA1 LTBP1 NDUFB10 NUP160 P3H3 UGP2

Column: mmc3.xlsx-RPE_cellular_component-Unnamed_1242
Genes (8): EMILIN1 GALNT1 GNAZ LIG3 NAXE RPL31 SEC63 TUBB

Column: mmc3.xlsx-RPE_cellular_component-Unnamed_1243
Genes (8): ADAR CAMK2D EHD1 ITGA6 NPC1 PREP PTPRA UQCRQ

Column: mmc3.xlsx-RPE_cellular_component-Unnamed_1245
Genes (8): ASH2L EIF4A3 GATAD2B PCNA PHGDH SERPINB9 SH3GLB1 TARS1

Column: mmc3.xlsx-RPE_cellular_component-Unnamed_1246
Genes (8): ASPH DUT LAMB2 ME1 NCAM1 PTPN11 S100A13 TXNL4A

Column: mmc3.xlsx-RPE_cellular_component-Unnamed_1247
Genes (8): AP1M1 GSTO1 HYOU1 IPO7 PFKL PFKP S100A7 TUBB4B

Column: mmc3.xlsx-RPE_cellular_component-Unnamed_1248
Genes (8): EMP3 FLNA HNRNPA1 IDH1 IQSEC1 PDHA1 PTPRD S100A9

Column: mmc3.xlsx-RPE_cellular_component-Unnamed_1249
Genes (8): ACTR1A BCAM DHRS3 IL33 LHPP NDUFB6 PALM TKT

Column: mmc3.xlsx-RPE_cellular_component-Unnamed_1250
Genes (8): ATP2B1 ATP8A1 CNN3 EMILIN1 FDFT1 PRDX6 SNX27 TIMM44

Column: mmc3.xlsx-RPE_cellular_component-Unnamed_1251
Genes (8): ABCD3 BUB3 CELSR2 CPPED1 NUP43 PTPRA SLC4A4 SNX12

Column: mmc3.xlsx-RPE_cellular_component-Unnamed_1252
Genes (8): ACP1 ALG9 GBP1 PFKP SEMA4B SNRPD2 TARS2 YWHAQ

Column: mmc3.xlsx-RPE_cellular_component-Unnamed_1253
Genes (8): GLDC GOT1 PCSK6 PPM1G PPT1 RFC1 RHOB RPRD2

Column: mmc3.xlsx-RPE_cellular_component-Unnamed_1254
Genes (8): AP2B1 ATP6V1C2 BAG2 FERMT2 MAN2B1 MYBBP1A PGM2 TIAL1

Column: mmc3.xlsx-RPE_cellular_component-Unnamed_1255
Genes (8): BCAS2 GNAI1 NUP58 PACSIN1 PARP4 PSMA7 SMARCA4 VPS54

Column: mmc3.xlsx-RPE_cellular_component-Unnamed_1256
Genes (8): DKC1 GNL3 PGAM1 PSPC1 RALB SEMA3B SOD3 YWHAQ

Column: mmc3.xlsx-RPE_cellular_component-Unnamed_1257
Genes (8): C4A CTNNB1 FSCN1 GSTO1 PGM1 RFC1 SERPINB6 UBXN4

Column: mmc3.xlsx-RPE_cellular_component-Unnamed_1258
Genes (8): ATP5PB CD9 GNAS H1-0 LNPK NTM PARP4 WASHC4

Column: mmc3.xlsx-RPE_cellular_component-Unnamed_1259
Genes (8): ANXA11 ARID1B CERS1 DHCR24 PSME1 RAB5A RBM15 TP53BP1

Column: mmc3.xlsx-RPE_cellular_component-Unnamed_1270
Genes (7): AP1G1 HNRNPA2B1 HNRNPA3 NHERF2 PLIN2 SH3GLB2 SMARCA1

Column: mmc3.xlsx-RPE_cellular_component-Unnamed_1271
Genes (7): CDC5L DCTN2 G6PD LIN7C PDK1 PPCS WARS1

Column: mmc3.xlsx-RPE_cellular_component-Unnamed_1272
Genes (7): COA7 DHCR7 FOLR1 HSD17B12 PLXNB2 SET STT3A

Column: mmc3.xlsx-RPE_cellular_component-Unnamed_1273
Genes (7): ERGIC1 HSP90AB1 MTA2 PLXNA1 SORBS2 SPTAN1 STMN1

Column: mmc3.xlsx-RPE_cellular_component-Unnamed_1274
Genes (7): AP1G1 CNP DPP7 FADS3 GBE1 PLEKHA7 YWHAB

Column: mmc3.xlsx-RPE_cellular_component-Unnamed_1275
Genes (7): ANXA7 COXFA4L2 EI24 JUP PDCD6IP PDLIM7 PMPCA

Column: mmc3.xlsx-RPE_cellular_component-Unnamed_1276
Genes (7): ADD3 AK1 COL5A1 GPM6A JUP NIT2 STXBP2

Column: mmc3.xlsx-RPE_cellular_component-Unnamed_1277
Genes (7): ACTN1 ANK3 GTF3C1 HSPA2 MOCS1 SARDH SERPINA1

Column: mmc3.xlsx-RPE_cellular_component-Unnamed_1278
Genes (7): CMPK1 EFEMP1 FDPS PPA1 PPP3CB SLC2A1 SLC2A13

Column: mmc3.xlsx-RPE_cellular_component-Unnamed_1279
Genes (7): DBNL DSC2 GTF3C5 HNRNPH1 HSPA2 SIN3A STXBP1

Column: mmc3.xlsx-RPE_cellular_component-Unnamed_1283
Genes (8): ARF5 CAMK2B NUDT5 QPRT SCRIB SH3GLB2 TJP1 YARS1

Column: mmc3.xlsx-RPE_cellular_component-Unnamed_1284
Genes (8): ABHD14B CAMK2B CHD4 DDX39B FARSB FKBP4 HDAC1 SET

Column: mmc3.xlsx-RPE_cellular_component-Unnamed_1285
Genes (8): CAVIN1 FLNB FUCA2 MYH11 PPM1B SPTAN1 SRC YWHAZ

Column: mmc3.xlsx-RPE_cellular_component-Unnamed_1286
Genes (8): ADO ALYREF CNPY3 GPD1L LDHB PGM5 QPCTL SFPQ

Column: mmc3.xlsx-RPE_cellular_component-Unnamed_1287
Genes (8): FXR1 GJA1 HLA-A LRPAP1 MYH11 NDUFS5 PPP5C RAB14

Column: mmc3.xlsx-RPE_cellular_component-Unnamed_1288
Genes (8): B4GALT7 CSTF2 DES HLA-A MACROH2A1 PLOD2 RAD23B RPS8

Column: mmc3.xlsx-RPE_cellular_component-Unnamed_1289
Genes (8): ATP6V1G1 DCN FBN2 ILK NUBP1 RPS8 SF3A3 SYNE2

Column: mmc3.xlsx-RPE_cellular_component-Unnamed_1290
Genes (8): ADPRS DDX17 ERBIN HNRNPU NFS1 TES TMEM106B VAMP3

Column: mmc3.xlsx-RPE_cellular_component-Unnamed_1291
Genes (8): DLG3 MACROH2A2 PAFAH1B1 RANBP2 RCN1 SMU1 WDR1 ZC3HC1

Column: mmc3.xlsx-RPE_cellular_component-Unnamed_1292
Genes (8): CLIC4 HNRNPAB LPCAT1 MPST PAFAH1B1 RFC2 RPL30 STXBP1

Column: mmc3.xlsx-RPE_cellular_component-Unnamed_1293
Genes (8): AKAP8L ERMN HMGCL NIBAN2 PKP2 THY1 UBE2V2 WTAP

Column: mmc3.xlsx-RPE_cellular_component-Unnamed_1294
Genes (8): CYRIB EPHB2 GLO1 KRT14 PLAA PTK2B UCHL1 WDR5

Column: mmc3.xlsx-RPE_cellular_component-Unnamed_1295
Genes (8): ISOC1 MBP OLA1 PLCD1 RING1 RNASE1 STIP1 YARS1

Column: mmc3.xlsx-RPE_cellular_component-Unnamed_1296
Genes (8): CAMK2A CAPN1 CXADR EDC4 HDAC1 NCBP1 NDUFB4 TM9SF4

Column: mmc3.xlsx-RPE_cellular_component-Unnamed_1297
Genes (8): APP FBP2 MYOF PRPS2 SCAI SPTBN2 TMEM123 TMEM38A

Column: mmc3.xlsx-RPE_cellular_component-Unnamed_1298
Genes (8): CFL1 DDT GSTP1 PADI2 PLOD1 RAB6B SRSF3 XRCC6

Column: mmc3.xlsx-RPE_cellular_component-Unnamed_1300
Genes (8): CST3 DDAH2 GTF3C2 ITGB4 MAN2B2 RBM12B RNH1 SRSF4

Column: mmc3.xlsx-RPE_cellular_component-Unnamed_1301
Genes (8): GSTP1 LONP2 MYO1C POGLUT2 RABGGTA RCC1 SERPINH1 UQCRC1

Column: mmc3.xlsx-RPE_cellular_component-Unnamed_1302
Genes (8): DAAM2 GLG1 IFITM3 NFS1 NUP205 P2RX4 PAFAH1B2 PSAT1

Column: mmc3.xlsx-RPE_cellular_component-Unnamed_1304
Genes (8): ABCC1 CUX1 DDX3X ENO2 EXOSC10 PRPF4 UNC13D ZDHHC5

Column: mmc3.xlsx-RPE_cellular_component-Unnamed_1305
Genes (8): CLIC4 FKBP1A MDH1 MSN NOMO1 PAICS PSMD5 SRM

Column: mmc3.xlsx-RPE_cellular_component-Unnamed_1306
Genes (8): APPL1 CAND1 FTL GATAD2A HMGCL IFITM3 KDM1A TMED1

Column: mmc3.xlsx-RPE_cellular_component-Unnamed_1307
Genes (8): COLEC12 DAG1 DDX3X HNRNPR MYH10 NDUFB7 TCOF1 TMEM268

Column: mmc3.xlsx-RPE_cellular_component-Unnamed_1308
Genes (8): ACOT7 EPHB2 JAM2 LONP1 MRAS OTUB1 SIRPA TECR

Column: mmc3.xlsx-RPE_cellular_component-Unnamed_1309
Genes (8): ATP1A3 COLEC12 KPNB1 RING1 SLC3A2 SNAP29 SNU13 UBE2Z

Column: mmc3.xlsx-RPE_cellular_component-Unnamed_1310
Genes (8): CTSV ELMO2 FBLN2 HSPG2 MATR3 MIF RSU1 SUN1

Column: mmc3.xlsx-RPE_cellular_component-Unnamed_1311
Genes (8): AMFR CNTN1 NCOR2 SAR1B SF3A1 SUGT1 TAP2 TOP1

Column: mmc3.xlsx-RPE_cellular_component-Unnamed_1312
Genes (8): AHNAK BLVRA LIN7A MTOR NCBP1 SNRPD3 TFIP11 VMA12

Column: mmc3.xlsx-RPE_cellular_component-Unnamed_1313
Genes (8): CKAP4 CPM DBN1 KIF2A MAPK1 MRTO4 PTGR1 SMC3

Column: mmc3.xlsx-RPE_cellular_component-Unnamed_1314
Genes (8): AZGP1 ELAVL1 FBP2 FLRT3 IPO9 KRT8 NUCB1 SLC25A1

Column: mmc3.xlsx-RPE_cellular_component-Unnamed_1315
Genes (8): AP2M1 DCTN1 GBA2 HNRNPC MYO7A PADI2 RTCB SAR1B

Column: mmc3.xlsx-RPE_cellular_component-Unnamed_1316
Genes (8): ANKFY1 BAX ILF2 LTBP1 MYH9 RPL31 SDHB TPM2

Column: mmc3.xlsx-RPE_cellular_component-Unnamed_1317
Genes (8): ALDH16A1 APRT COL4A1 CTR9 MYO7A PCYOX1 PHF5A RPL26

Column: mmc3.xlsx-RPE_cellular_component-Unnamed_1318
Genes (8): CTNNBL1 FAM171A2 NUP160 POGLUT2 PRPF40A RPL27 SUPT16H TARS1

Column: mmc3.xlsx-RPE_cellular_component-Unnamed_1319
Genes (8): AGRN FKBP3 GALK1 HNRNPK LAMB2 QKI SSB WDR24

Column: mmc3.xlsx-RPE_cellular_component-Unnamed_1320
Genes (8): AP1M1 ATP6V1D DHX16 MYH14 NOS1AP PRNP RPL31 ZFPL1

Column: mmc3.xlsx-RPE_cellular_component-Unnamed_1321
Genes (8): AHSA1 DNAJC3 IDH1 IPO7 ITGA6 NCSTN PPP1R10 SLC26A11

Column: mmc3.xlsx-RPE_cellular_component-Unnamed_1322
Genes (7): ANXA1 CAPN2 KPRP KRT6A MTHFD1 PARP1 PCYOX1

Column: mmc3.xlsx-RPE_cellular_component-Unnamed_1323
Genes (8): APEX1 CREB1 EXOSC10 FRZB NAGK NENF RHOBTB3 TKT

Column: mmc3.xlsx-RPE_cellular_component-Unnamed_1324
Genes (8): ATP2B1 LAMB2 MARCKS MTAP NUP35 PABPN1 SLC30A1 XRN2

Column: mmc3.xlsx-RPE_cellular_component-Unnamed_1325
Genes (8): ACAT2 AIFM2 GDI2 NMNAT1 PSME2 RBM17 RNPEP SLC4A4

Column: mmc3.xlsx-RPE_cellular_component-Unnamed_1326
Genes (8): AP1M1 CARS1 CCT3 EHD1 FTL NUCKS1 PPT1 PYGB

Column: mmc3.xlsx-RPE_cellular_component-Unnamed_1327
Genes (7): CLTC CSRP1 CSTF1 MAN2B1 SERPINB9 SF1 STT3B

Column: mmc3.xlsx-RPE_cellular_component-Unnamed_1329
Genes (8): ACOT7 AHCY APEH C4A EFTUD2 NCAM1 SBF1 TPR

Column: mmc3.xlsx-RPE_cellular_component-Unnamed_1330
Genes (8): ANXA11 ANXA5 APMAP HYOU1 PFKP SLC3A2 STRAP UTRN

Column: mmc3.xlsx-RPE_cellular_component-Unnamed_1331
Genes (8): ABCE1 CKAP4 CPPED1 DHX9 GFUS NDUFS1 PCSK6 TXNL1

Column: mmc3.xlsx-RPE_cellular_component-Unnamed_1332
Genes (8): APRT DCAF1 HLA-B IDH3G NDUFS4 SPON2 VTA1 YWHAQ

Column: mmc3.xlsx-RPE_cellular_component-Unnamed_1333
Genes (8): CACYBP GDI1 LIG3 MAP1B NAPRT PGM2 SEMA3B STS

Column: mmc3.xlsx-RPE_cellular_component-Unnamed_1334
Genes (8): ACTA2 ATAD3A NDUFS2 NPM1 PARP4 PGRMC1 SERPINB6 SMARCA4

Column: mmc3.xlsx-RPE_cellular_component-Unnamed_1335
Genes (8): CERS1 DAGLB IGF2BP2 IK PCNA PFDN2 STAG2 TMED4

Column: mmc3.xlsx-RPE_cellular_component-Unnamed_1336
Genes (7): ABCD1 ACOT9 FABP5 FSCN1 HDGF NDRG1 TOP2B

Column: mmc3.xlsx-RPE_cellular_component-Unnamed_1337
Genes (7): AGRN COG6 GPI NAXE NUTF2 PSME1 RAD21

Column: mmc3.xlsx-RPE_cellular_component-Unnamed_1338
Genes (7): ABCB8 ACTL6A ASPH KRT18 PBXIP1 PLA2G15 TMED7

Column: mmc3.xlsx-RPE_cellular_component-Unnamed_1340
Genes (7): CDIPT DCD EXOSC6 GLRX3 IPO7 SEC61A2 TSN

Column: mmc3.xlsx-RPE_cellular_component-Unnamed_1341
Genes (7): CPSF2 CTSH EXOSC8 GATAD2B NHERF2 PDHA1 SGCE

Column: mmc3.xlsx-RPE_cellular_component-Unnamed_1342
Genes (7): AFDN DCTN2 HLA-B JAM3 NDUFB6 PPP2CB S100A13

Column: mmc3.xlsx-RPE_cellular_component-Unnamed_1343
Genes (7): BEST1 GDI2 IKBIP PAF1 PLXNB2 S100A6 XRCC5

Column: mmc3.xlsx-RPE_cellular_component-Unnamed_1344
Genes (7): FASTKD5 GPS1 HMGA1 HNRNPL NDUFB8 S100A7 STMN1

Column: mmc3.xlsx-RPE_cellular_component-Unnamed_1345
Genes (7): BNC2 DYNLL1 GBE1 HNRNPF PPIB S100A9 SF3A2

Column: mmc3.xlsx-RPE_cellular_component-Unnamed_1346
Genes (7): FLG GPRC5B NME1-NME2 PDCD6IP SERPINB9 SGTA UBE2L3

Column: mmc3.xlsx-RPE_cellular_component-Unnamed_1347
Genes (7): CRK LHPP NRF1 PSIP1 RANBP1 STXBP2 TBCB

Column: mmc3.xlsx-RPE_cellular_component-Unnamed_1348
Genes (7): ACTA2 GCN1 PICALM PLIN3 SBF1 SERPINA1 SNX27

Column: mmc3.xlsx-RPE_cellular_component-Unnamed_1349
Genes (7): BUB3 GOLGA2 GSK3A IDH3B PLXNA1 RPL6 TUBA1A

Column: mmc3.xlsx-RPE_cellular_component-Unnamed_1350
Genes (7): AP1G1 DUT ILF3 LAMB1 RPRD2 SLC2A1 UBXN6

Column: mmc3.xlsx-RPE_cellular_component-Unnamed_1351
Genes (7): DBNL G6PD GLDC NAMPT SLC25A23 TBL1XR1 TIAL1

Column: mmc3.xlsx-RPE_cellular_component-Unnamed_1352
Genes (7): CNP IL33 NDUFA7 PREP RPL37A TMED7 WASL

Column: mmc3.xlsx-RPE_cellular_component-Unnamed_1353
Genes (7): BCAS2 EPN1 HNRNPUL2 JUP MYBBP1A PARK7 PLOD3

Column: mmc3.xlsx-RPE_cellular_component-Unnamed_1354
Genes (7): AEBP1 CPPED1 DKC1 NUDT5 PC TRAPPC1 WDR26

Column: mmc3.xlsx-RPE_cellular_component-Unnamed_1355
Genes (7): ABHD14B GSTO1 NIT2 RFC1 RFC5 TMED10 YKT6

Column: mmc3.xlsx-RPE_cellular_component-Unnamed_1356
Genes (7): ATP5PB DCTN2 FHL1 FLNB PDS5A PGM2 SUPT4H1

Column: mmc3.xlsx-RPE_cellular_component-Unnamed_1357
Genes (7): ALYREF INSR PLXNB2 RBM15 SYNPO TAX1BP3 TP53BP1

Column: mmc3.xlsx-RPE_cellular_component-Unnamed_1358
Genes (7): ABR ACTN1 DNASE1L1 ERLIN1 LRPAP1 PNPO SOD3

Column: mmc3.xlsx-RPE_cellular_component-Unnamed_1359
Genes (7): FLNA HSPA2 MBD3 PFN1 PSME1 SORCS2 TMEM43

Column: mmc3.xlsx-RPE_cellular_component-Unnamed_1360
Genes (7): CCDC47 FECH GOT1 HINT1 MACROH2A1 PRKCD RCOR3

Column: mmc3.xlsx-RPE_cellular_component-Unnamed_1361
Genes (7): DDX5 EIF2B1 FUBP1 KRT80 RAC3 RNMT SNX25

Column: mmc3.xlsx-RPE_cellular_component-Unnamed_1362
Genes (7): ACADM DUSP3 FASN KRT18 PPP3CB TRA2B WDR1

Column: mmc3.xlsx-RPE_cellular_component-Unnamed_1363
Genes (7): MANBA NCBP3 NDUFA5 PSMA7 RPL30 SRP9 TGFB1I1

Column: mmc3.xlsx-RPE_cellular_component-Unnamed_1365
Genes (7): ALDOA CTSC CYRIB GNB2 RPL37A SMARCA1 TSN

Column: mmc3.xlsx-RPE_cellular_component-Unnamed_1366
Genes (7): DHCR24 EXOSC8 MVP NSFL1C PLCD1 PRKCB PRPF19

Column: mmc3.xlsx-RPE_cellular_component-Unnamed_1367
Genes (7): CAPN1 CDC5L HNRNPUL1 NDUFA6 PCBP1 QPRT TMEM109

Column: mmc3.xlsx-RPE_cellular_component-Unnamed_1368
Genes (7): AFDN ALCAM CFL1 COA7 PDHX SUCLG2 SULT1A1

Column: mmc3.xlsx-RPE_cellular_component-Unnamed_1369
Genes (7): CAMK2B CRYAB HSP90AB1 TFAM XRCC5 YBX3 YWHAG

Column: mmc3.xlsx-RPE_cellular_component-Unnamed_1370
Genes (7): CAST DPM1 GPS1 PDK2 RNH1 SART3 UQCRFS1

Column: mmc3.xlsx-RPE_cellular_component-Unnamed_1371
Genes (7): ALYREF BDH1 CMPK1 HECW1 LTA4H PAFAH1B2 RAB33B

Column: mmc3.xlsx-RPE_cellular_component-Unnamed_1372
Genes (7): ASPSCR1 DDX41 EPS8L2 GTF3C5 NUP107 RFC4 YWHAZ

Column: mmc3.xlsx-RPE_cellular_component-Unnamed_1373
Genes (7): CTNND2 ENO2 GTF3C4 HNRNPA3 KRR1 LDHB MACROH2A1

Column: mmc3.xlsx-RPE_cellular_component-Unnamed_1374
Genes (7): EXOSC2 GAPDH MDH1 MTX3 MYH11 PDK1 TBL2

Column: mmc3.xlsx-RPE_cellular_component-Unnamed_1375
Genes (7): PCDH7 PGM5 PLRG1 POLR1C RPTOR SERPINA3 USP5

Column: mmc3.xlsx-RPE_cellular_component-Unnamed_1376
Genes (7): ASS1 CMAS FNDC3A NME1-NME2 RPL13 RPS8 SRP19

Column: mmc3.xlsx-RPE_cellular_component-Unnamed_1377
Genes (7): CAND1 GLUL ILK NRF1 SH3GLB2 SPCS3 SRSF9

Column: mmc3.xlsx-RPE_cellular_component-Unnamed_1378
Genes (7): AASS CDC50A DAG1 DDX17 EEF2 RPL30 TCEAL3

Column: mmc3.xlsx-RPE_cellular_component-Unnamed_1379
Genes (7): C2CD5 MMP14 MTREX PAFAH1B1 PLXNA1 SET UBE2V2

Column: mmc3.xlsx-RPE_cellular_component-Unnamed_1380
Genes (7): ERGIC1 GFRA2 GPD2 HARS2 MPST OTUB1 YWHAB

Column: mmc3.xlsx-RPE_cellular_component-Unnamed_1382
Genes (7): CD151 CLTB CSTF2 HDAC2 JUP NUP155 USO1

Column: mmc3.xlsx-RPE_cellular_component-Unnamed_1383
Genes (7): AP1S2 DPYSL2 PC PTK2B RBP1 SF3A3 UQCRB

Column: mmc3.xlsx-RPE_cellular_component-Unnamed_1384
Genes (7): ADPRS API5 CTSV HCFC1 KHSRP NIT2 SF3B6

Column: mmc3.xlsx-RPE_cellular_component-Unnamed_1385
Genes (7): ACTN1 CAMK2A CNTN1 MOCS1 PSMC5 REEP6 SPTBN2

Column: mmc3.xlsx-RPE_cellular_component-Unnamed_1386
Genes (7): CKAP5 GSTP1 LIN7A MACROH2A2 MOGS NUP93 ZNF207

Column: mmc3.xlsx-RPE_cellular_component-Unnamed_1388
Genes (7): DNM1L EIF4G2 IGFBP5 LCMT1 NIBAN2 PRKCD RPL4

Column: mmc3.xlsx-RPE_cellular_component-Unnamed_1389
Genes (7): ALKBH5 GLO1 KRT8 PPP1R7 PPP3CB RNH1 TLCD3A

Column: mmc3.xlsx-RPE_cellular_component-Unnamed_1390
Genes (7): CSPG4 EPS8L2 HNRNPC RABGGTA SPR TGFB1I1 YARS1

Column: mmc3.xlsx-RPE_cellular_component-Unnamed_1392
Genes (7): ANKFY1 BCKDK NXF1 PRKDC SCAI SEH1L WDR77

Column: mmc3.xlsx-RPE_cellular_component-Unnamed_1393
Genes (7): ALDOA ANP32E DDX3X ENO2 KHDRBS1 MFN2 SRC

Column: mmc3.xlsx-RPE_cellular_component-Unnamed_1394
Genes (7): AKR7A2 CD46 CDK5RAP3 FKBP1A KTN1 SEC22B SRSF3

Column: mmc3.xlsx-RPE_cellular_component-Unnamed_1395
Genes (7): AGPAT4 ARGLU1 MVP RPL26 SRSF4 TTR ZCCHC8

Column: mmc3.xlsx-RPE_cellular_component-Unnamed_1396
Genes (7): CAND1 CHCHD2 EFR3B PAK2 RCC1 RPL27 STBD1

Column: mmc3.xlsx-RPE_cellular_component-Unnamed_1397
Genes (7): AKAP12 ARFGAP1 DAG1 DES ERO1A GALK1 NDUFB3

Column: mmc3.xlsx-RPE_cellular_component-Unnamed_1398
Genes (7): CAMK2B HTATSF1 IFI30 IRF2BPL LRRN1 MYH14 NFS1

Column: mmc3.xlsx-RPE_cellular_component-Unnamed_1399
Genes (7): CRAT DNAJC3 P4HA2 PLXNB3 PRPF4 TMEM214 YWHAZ

Column: mmc3.xlsx-RPE_cellular_component-Unnamed_1400
Genes (7): ADNP CELF2 CLIC4 CLU KIF2A KPRP SORBS3

Column: mmc3.xlsx-RPE_cellular_component-Unnamed_1401
Genes (7): DDX39B ELAVL1 HNRNPR NAGK SUDS3 TARDBP TLN1

Column: mmc3.xlsx-RPE_cellular_component-Unnamed_1402
Genes (7): ACBD5 EPHB2 MARCKS NUP153 NUP98 PLBD1 SAR1B

Column: mmc3.xlsx-RPE_cellular_component-Unnamed_1403
Genes (7): ATP1A3 BLVRA RAB18 RING1 RPS8 SCD5 TFG

Column: mmc3.xlsx-RPE_cellular_component-Unnamed_1404
Genes (8): AP1S2 ARF5 BAIAP2 CAT EHD1 ILK MYO7A TAP2

Column: mmc3.xlsx-RPE_cellular_component-Unnamed_1405
Genes (8): CLTC DDX17 FKBP4 GSTM2 LSM14A NCBP1 PRPF40A USP9X

Column: mmc3.xlsx-RPE_cellular_component-Unnamed_1406
Genes (7): BIN1 CLTA FUCA2 MRTO4 RPL18 RPL31 SMU1

Column: mmc3.xlsx-RPE_cellular_component-Unnamed_1407
Genes (8): ACADS FBP2 LIN7A MPST RALA RBM4 SH3GLB1 SNRNP200

Column: mmc3.xlsx-RPE_cellular_component-Unnamed_1408
Genes (8): DEK HYOU1 ITGA3 NUP37 PADI2 PLXND1 SEC61A1 TARS1
